Paper: PMC3631227
Gene lists read by software from the paper's tables and supplementary files (Rummagene). Names were converted to human gene symbols, whatever the organism studied; row order is not kept.

Column: pone.0061418.s003.docx-0-Gene
Caption: performed as described previously [15] and in Materials S1 using the primers listed in **Table S1**  Primers. (DOCX)  Click here for additional data file
Genes (5): ATF4, BCL2, DDIT3, GAPDH, GC
